Source: Rummagene, which extracts columns of genes from supplementary tables. Genes are given as human symbols even where the study used another organism, and not in the table's order.

Genes (240): ABCC1, ACO1, ACSF2, ACSL3, ACSL4, ACVR1B, AGPAT3, AIFM2, AKR1C1, AKR1C2, AKR1C3, ALB, ALOX12, ALOX12B, ALOX15, ALOX15B, ALOX5, ALOXE3, ANGPTL7, ANO6, ARRDC3, ASNS, ATF3, ATF4, ATG13, ATG16L1, ATG3, ATG4D, ATG5, ATG7, ATM, ATP5MC3, ATP6V1G2, AURKA, BACH1, BAP1, BECN1, BID, BMAL1, BNIP3, BRD4, CA9, CAPG, CARS1, CAV1, CBS, CD44, CDKN1A, CDKN2A, CDO1, CEBPG, CHAC1, CHMP5, CHMP6, CISD1, CISD2, CS, CXCL2, CYBB, DDIT3, DDIT4, DNAJB6, DPP4, DRD4, DRD5, DUOX1, DUOX2, DUSP1, EGFR, EGLN2, EIF2AK4, EIF2S1, ELAVL1, EMC2, ENPP2, EPAS1, FADS2, FANCD2, FBXW7, FH, FLT3, FTH1, FTL, FTMT, G6PD, GABARAPL1, GABARAPL2, GABPB1, GCH1, GCLC, GDF15, GLS2, GOT1, GPT2, GPX2, GPX4, HAMP, HAVCR1, HBA1, HELLS, HERPUD1, HIC1, HIF1A, HILPDA, HMGB1, HMOX1, HNF4A, HRAS, HSD17B11, HSF1, HSPA5, HSPB1, IDH1, IFNG, IL33, IL6, IREB2, ISCU, JDP2, JUN, KEAP1, KLHL24, KRAS, LAMP2, LONP1, LPCAT3, LPIN1, LURAP1L, MAFG, MAP1LC3A, MAP3K5, MAPK1, MAPK14, MAPK3, MAPK8, MAPK9, MIOX, MT1G, MT3, MTDH, MTOR, MUC1, MYB, NCF2, NCOA4, NF2, NFE2L2, NFS1, NGB, NNMT, NOS2, NOX1, NOX3, NOX4, NOX5, NQO1, NRAS, OTUB1, OXSR1, PANX1, PCK2, PEBP1, PGD, PHKG2, PIK3CA, PLIN2, PLIN4, PML, PRDX1, PRDX6, PRKAA1, PRKAA2, PROM2, PSAT1, PTGS2, RB1, RELA, RGS4, RIPK1, RPL8, RRM2, SAT1, SCD, SCP2, SELENOS, SESN2, SETD1B, SIRT1, SLC1A4, SLC1A5, SLC2A1, SLC2A12, SLC2A14, SLC2A3, SLC2A6, SLC2A8, SLC38A1, SLC3A2, SLC40A1, SLC7A11, SLC7A5, SNX4, SOCS1, SP1, SQSTM1, SRC, SRXN1, STAT3, STEAP3, STMN1, TF, TFAP2C, TFR2, TFRC, TGFBR1, TLR4, TMBIM4, TNFAIP3, TP53, TP63, TRIB3, TSC22D3, TUBE1, TXNIP, TXNRD1, UBC, ULK1, ULK2, VDAC2, VEGFA, VLDLR, WIPI1, WIPI2, XBP1, YWHAE, YY1AP1, ZEB1, ZFP36, ZFP69B, ZNF419
Column: 13018_2023_4286_MOESM1_ESM.xlsx-Supplementary_Table_1-Supplementary_Table_1_ferroptosis-related_genes
Caption: A total of 382 FRGs were extracted from FerrDb (Additional file **1**)  Additional file 1. Table 1: ferroptosis-related genes. Table 2: differentially expressed genes of GSE19276 dataset. Table 3: differentially expressed genes of GSE16088 and GSE33382 datasets

Genes (189): ACP5, ACSM5, ADAM33, ADGRL1, ADRA2A, AGTRAP, AHCYL1, AMN, ANXA2, APMAP, ARHGAP27, ARHGAP4, ARRB2, ASNS, ATP6V0D1, ATP8B2, ATXN7L3, AZU1, BCL2, BCL3, BICRAL, BRINP3, BTG3, C1orf226, C20orf141, CACNB1, CACNB3, CCDC149, CD79A, CFAP36, CFC1, CFP, CNIH1, CTSG, CYB561D1, DAZAP2, DCAF4L2, DCLK3, DNPEP, DRD4, DSTN, DYNC1I2, E2F4, EIF4B, EMILIN3, EPB42, ERCC2, EVX1, FAM178B, FCER1G, FCRL2, FGR, FKBP9, FPR1, GATA3, GHSR, GLRX5, GLYAT, GMFG, GPR150, GPSM3, GPX3, GRIN1, GSN, H2AX, H4C2, HBA1, HBM, HCST, HDAC4, HEBP1, HLA-C, HLA-DOA, HLA-DPA1, HLA-DPB1, HLA-E, HMGB1, HMOX1, HOXA4, HSD17B11, ID1, IL26, IRX3, IRX5, ITGB1, KCNK15, KIF1C, KLF13, KRTAP4-12, KYAT3, LENG8, LIPG, LNPK, LSP1, LTB4R, MAG, MAT1A, MEIOB, MEX3D, MKRN1, MLXIP, MRGPRF, MT1B, MT1E, MT1G, MT1H, MT1X, MT2A, MYC, MZT2B, NACC1, NDUFAF2, NEK8, NOL3, NUDT13, NYX, OR5H1, ORMDL3, PARD6G, PCDHB13, PCLAF, PHB1, PIK3R5, PLA2G12B, PLAAT4, PLAAT5, PLOD3, PPP2R1A, PRDX4, PRNP, PRR29, PTTG1, PTTG1IP, RAB34, RAC2, RAD9A, RARA, RASGRP2, RASL10B, RASL12, RAVER1, RELA, RNF167, RTBDN, RTN3, S100A13, S100A8, S1PR2, SCN9A, SIRPA, SLC14A2, SLC22A15, SLC38A10, SLC8A1, SMIM14, SNTA1, SOWAHD, SOX1, SPANXB1, SPOCK2, STX17, SUCLG2, SYMPK, TACR2, TAF3, TAMALIN, TBC1D10C, TCIM, TCP1, TEF, TMEM114, TMEM191B, TNK2, TNXB, TPM2, TSHZ1, TTBK1, TUBA8, TYROBP, UBAC1, UBE2G2, UROD, UTF1, VDAC2, VWA5B2, WDTC1, ZDHHC22, ZNF283, ZSWIM8
Column: 13018_2023_4286_MOESM1_ESM.xlsx-Supplementary_Table_2-Unnamed_1

Paper: PMC10588205
